Paper: PMC6973172
Gene lists read by software from the paper's tables and supplementary files (Rummagene). Names were converted to human gene symbols, whatever the organism studied; row order is not kept.

Column: CEA-49-1641-s001.docx-0-Serum_biomarkers_measured_via_Luminex_technology
Caption: Serum was collected before start of intensive topical treatment, and 129 serum biomarkers (Table **S1**)  Click here for additional data file
Genes (19): IL31, IL5, IL7, IL15, TSLP, IL26, IL4, IL9, IL18, TNFSF12, IL22, MIF, IL13, IL10, IL3, OSM, TNFSF14, IL6, IL27

Column: CEA-49-1641-s001.docx-0-Serum_biomarkers_measured_via_Luminex_technology_1
Caption: Serum was collected before start of intensive topical treatment, and 129 serum biomarkers (Table **S1**)  Click here for additional data file
Genes (16): SPP1, CCL1, CXCL5, CXCL13, SOST, CXCL10, CXCL11, CCL25, CCL2, CCL20, CCL17, TNFRSF11B, CXCL14, CXCL9, CCL19, CCL8
